Source: Rummagene, which extracts columns of genes from supplementary tables. Genes are given as human symbols even where the study used another organism, and not in the table's order.

Genes (56): ENG, LDLR, PAX6, TGFBI, KRIT1, ACVRL1, ABCA4, NOTCH3, PDX1, RS1, FGFR1, NR2E3, RPGR, MYO6, EYS, AR, MYBPC3, SPRY4, COL4A4, CLCN1, BBS1, MECP2, CRB1, COL2A1, TTN, USH2A, BEST1, PROM1, SNRNP200, GCK, SHOX, ANKRD11, SCN1A, CHM, CNGB3, CFTR, MYO7A, PKHD1, FBN1, GJB2, TECTA, NF1, MYH7, ATP7B, HNF1B, HMBS, DSP, PRPH2, OPA1, CRX, RHO, HNF4A, PRPF31, COL4A3, HNF1A, COL1A1
Column: 41598_2022_Article_23786.nxml--Group_of_disorders
Caption: and the five most mutated genes among the different disorders are shown in Table **3**  Most frequent mutated genes in molecular diagnosis cases excluding deletions/duplications cases (n = 1368) among the different disorders and ordered by frequency. Only mutated genes observed 10 or more times or the five most mutated genes (if found more than once) among the different disorders are shownOphthalmological disordersABCA4USH2ABEST1OPA1PRPH2CRB1PAX6CNGB3EYSRHONR2E3RPGRPRPF31MYO7ARS1CHMCRXPROM1BBS1SNRNP200TGFBINeurological disordersANKRD11CLCN1NOTCH3MECP2KRIT1SCN1AOthers or Miscellanea groupATP7BHMBSACVRL1NF1ENGCardiological disordersMYBPC3TTNMYH7DSPFBN1Endocrinological disordersGCKHNF1AFGFR1ARPDX1SPRY4HNF4AKidney disordersCOL4A4COL4A3PKHD1HNF1BHearing impairmentGJB2MYO6TECTAFamilial HypercholesterolemiaLDLRSkeletal dysplasiaCOL2A1COL1A1SHOXCystic FibrosisCFTRTotal

Paper: PMC9649665
